Source: Rummagene, which extracts columns of genes from supplementary tables. Genes are given as human symbols even where the study used another organism, and not in the table's order.

Genes (10): IL6 IL10 MMP3 ACOD1 CXCL8 IL1B PDK4 RPL13A CLDN7 KRT78
Column: nihpp-rs2852140v1.nxml--Target_Feline_Gene
Caption: cDNA reactions were diluted 20-fold with water prior to qPCR reaction setup. Primer pairs (**Table 2**)  Primer pairs used for qPCRACOD1CLDN7CXCL8IL1BIL6IL10KRT78MMP3PDK4RPL13A*

Paper: PMC10187381
